Paper: PMC6006777
Gene lists read by software from the paper's tables and supplementary files (Rummagene). Names were converted to human gene symbols, whatever the organism studied; row order is not kept.

Column: 12864_2018_4842_MOESM1_ESM.txt--other_gene
Caption: We identified **1**  eCpG-transcript pairs, plus additional information for GTP. (TXT 9056 kb)
Genes (407): ABR, ACADVL, ACAT2, ACBD7, ACER1, ACOX3, ACSBG1, ACSF2, ACTR8, ADAM8, ADAMTS4, ADAP2, ADPRM, AGRP, AHRR, AK9, AKR7A3, ALDH3B1, ALG12, ALKBH2, ALKBH7, AMDHD1, AMPD2, AMZ1, ANKAR, ANKRD13D, APOBEC3A_B, APOBEC4, ARHGDIG, ARHGEF39, ARPC4-TTLL3, AS3MT, ATAT1, ATP2A1, ATP5MC1, ATP5PB, ATP6V1G2, B3GALT4, BGLAP, BLOC1S1, BMP8B, BPHL, BTN2A2, BTNL2, BTNL3, C11orf21, C19orf84, C1QL3, C1orf50, C2orf15, C2orf68, C3orf22, C4A, C4B, CACNA1G, CADM3, CAMKK2, CAMP, CARD9, CARS2, CASP1, CATSPER4, CATSPERG, CBFA2T3, CBX1, CCDC137, CCDC142, CCDC40, CCDC70, CCDC85B, CCL3L1, CCT6A, CD14, CD151, CD207, CD244, CD4, CD5, CD8A, CD8B, CDC37L1, CDC42BPA, CDC42EP2, CDHR5, CDK11A, CDKL2, CENATAC, CEP43, CEP63, CEP85, CERS3, CFAP126, CFAP73, CFD, CHAMP1, CHFR, CHI3L1, CHLSN, CHN2, CIMAP1A, CIMAP1B, CKLF, CLDN15, CLDND2, CLEC18C, CLEC3B, CLN8, CMTM1, CNN2, COG1, COL9A3, CORIN, COX6A1, COX7A1, CPT1A, CRIM1, CRIP1, CTNS, CTSB, CUZD1, CYB5D2, CYBC1, CYC1, CYP26C1, CYP2W1, CYP51A1, CYREN, CZIB, D2HGDH, DAXX, DDO, DDR1, DDT, DDX42, DENND2B, DKKL1, DNAJB13, DNAJC8, DND1, DNM1, DNTTIP1, DPEP3, DYNLL1, EEF1G, EFCAB13, EGLN2, EIF3G, ELSPBP1, EVI2B, FAAH, FAM177A1, FANCD2, FANCD2OS, FAS, FCGR2C, FGF18, FKBP2, FLOT1, FLVCR1, FRAT2, FTCD, GALNS, GALR2, GATM, GFER, GFM1, GFPT2, GIMAP1-GIMAP5, GLI4, GLMP, GLYR1, GNG5, GNMT, GOLGA8A, GPR15, GPR87, GPSM1, GPX7, GSDMD, GSTM1, GSTM4, GSTM5, GSTO2, GTSE1, H1-0, H1-3, H2AC7, HAPLN4, HDDC3, HDLBP, HFE, HGS, HLA-DOB, HLA-DPA1, HLA-DQA1, HLA-DRA, HLA-DRB1, HLA-DRB5, HLA-G, HMOX2, HNRNPL, HOXB3, HSD11B2, HSPB6, HYAL1, HYAL2, HYOU1, IDUA, IFI44L, IFITM1, IFITM5, IFT140, IGHMBP2, IL32, IMMP2L, ISCU, JAK1, JAML, JMJD6, JUND, KASH5, KCNC3, KCNK6, KDF1, KHNYN, KIAA0753, KIR2DS4, KIR3DL2, KLHDC7B, KLKB1, KLRC4, KRT39, LANCL2, LCA5L, LILRB3, LMF1, LMNB2, LNPEP, LRG1, LRR1, LRRC37A, LRRC37A3, LRRC4, LRRC47, LRRC75B, LSP1, LTB4R, LYZL2, MACO1, MDC1, MDH2, MED1, MED16, MED22, MED28, MFSD11, MICAL1, MKNK1, MOB3C, MOG, MORF4L1, MPRIP, MROH6, MRPL16, MRPL32, MRPL41, MRPL51, MRPS34, MTERF4, MUCL3, MYBPC2, MYO1D, NABP2, NACAD, NAXE, NCF4, NDUFS2, NDUFS7, NDUFS8, NEIL2, NEUROD2, NFYA, NICN1, NIPSNAP2, NKG7, NLRP6, NME6, NPAS4, NPLOC4, NUPR1, NUTM1, OMA1, OR2B11, ORMDL3, P2RX5, PARP10, PARVG, PCMT1, PDE6G, PDHX, PEX10, PGAM1, PI3, PIK3CD, PLBD2, PLEKHG5, PLEKHM1, PMPCA, PNPLA3, PNPLA7, POLDIP3, POLR2L, PPP1R11, PRELID1, PRKCZ, PRR19, PRRC2A, PRRT3, PSMB8, PSMG1, PTGER1, PYGM, RAB29, RAB40B, RAB40C, RAG2, RASA4B, RBBP9, RCN3, RETREG2, RFC2, RHOQ, RHPN1, RNF135, ROPN1B, RPL7A, RSPH10B, S100A2, S100B, SDF4, SDHA, SEC31B, SEMG1, SESN2, SETD1B, SF3A3, SFTA2, SGF29, SH2B1, SHE, SIGLEC16, SIRPB2, SKA2, SLC25A2, SLC25A47, SLC39A4, SLC6A20, SLFN12, SLX1A, SMG5, SNAPC4, SPATA1, SPATC1, STX18, SULT1A1, SULT1A2, SURF1, TARM1, TDRP, TECPR2, TEDC1, TEKT4, TIGD5, TK2, TMEM176B, TMEM191B, TMEM191C, TMEM272, TMEM79, TNFRSF9, TNPO3, TP73, TPPP, TRABD, TREML4, TRIM14, TTLL4, TUBAL3, TXNRD2, TYW3, UHRF1, UMODL1, UROC1, UVSSA, VHL, WFDC3, YEATS4, YIF1B, ZBED11, ZBTB49, ZCCHC14, ZDHHC22, ZMYND10, ZNF154, ZNF473, ZNF575, ZNF776

Column: 12864_2018_4842_MOESM5_ESM.docx-5-Table_S6_Overlapping_gene_regulation
Caption: likely reflects increased power due to increased variability among intermediately methylated CpGs (Additional file **5**)  Figure S1. Distribution of methylation beta-value variances, plotted on a log scale. Figure S2. Distances between each CpG and the closest TSS for all CpG probes and expression probes included in GTP and MESA. Figure S3. Odds ratios for enrichment of chromatin features among CpGs. Figure S4. eCpG-transcript distance vs. HiC interaction frequency. Figure S5. Comparison of Genomic Inflation Factors obtained for GTP by the Houseman method and ICE. Table S1. Breakdown of eCpG-transcript status. Table S2. Gene Ontology enrichment among all eCpGs. Table S3. Gene Ontology enrichment among cis and distal eCpGs. Table S4. Gene Ontology enrichment among trans eCpGs. Table S5. Gene Ontology enrichment among trans eCpG associated transcripts. Table S6. Overlapping gene regulation. (DOCX 760 kb)
Genes (5): GFM1, HLA-DPA1, KRT10, TMIGD3, TYMP

Column: 12864_2018_4842_MOESM2_ESM.txt--other_gene
Caption: We identified 1687 and 16,3**2**  eCpG-transcript pairs, plus additional information for MESA. (TXT 44022 kb)
Genes (1901): A4GALT, AAMP, ABAT, ABCA2, ABCA7, ABCB10, ABCB8, ABCF2, ABHD1, ABHD14A, ABHD15, ABHD16A, ABHD8, ABL2, ABO, ABR, ABRAXAS1, ABT1, ACACA, ACACB, ACAD8, ACADS, ACADVL, ACAP1, ACAT2, ACD, ACER1, ACIN1, ACO2, ACOT2, ACOX1, ACOX3, ACOXL, ACP4, ACSF2, ACSM1, ACSM3, ACSM6, ACTN3, ACVRL1, ADAD2, ADAM22, ADAM8, ADAMTS14, ADAMTS4, ADAP1, ADAP2, ADARB1, ADCK2, ADCK5, ADCY4, ADCY6, ADGRG7, ADGRV1, ADI1, ADISSP, ADK, ADPRM, ADRM1, ADSS1, AFG3L2, AGAP2, AGAP3, AGBL3, AGBL5, AGER, AGRN, AGRP, AGT, AHNAK2, AHRR, AIF1, AIFM2, AIFM3, AIP, AKIRIN1, AKR1B15, AKR7A3, AKT1, AKTIP, ALDH16A1, ALDH18A1, ALDH3B1, ALDH7A1, ALDH9A1, ALDOA, ALG1, ALG12, ALG5, ALKBH2, ALKBH4, ALKBH7, ALOX12, AMDHD2, AMFR, AMMECR1L, AMPD2, AMT, AMZ1, ANAPC13, ANAPC2, ANG, ANGPTL6, ANK2, ANKAR, ANKK1, ANKLE1, ANKLE2, ANKMY1, ANKRD11, ANKRD13B, ANKRD13D, ANKRD22, ANKRD33, ANKRD53, ANKRD61, ANKRD63, ANKRD65, ANKRD66, ANKRD7, ANKS1A, ANO8, ANO9, ANPEP, ANXA2, ANXA3, AP1G1, AP1M2, AP3S2, APBA3, APLP2, APOA1, APOA2, APOBEC3A, APOBEC3A_B, APOBEC3C, APOBEC3D, APOBEC3H, APOBEC4, APOBR, APOD, APOM, AQP11, AQP12B, ARAP1, ARHGAP22, ARHGAP30, ARHGAP45, ARHGDIG, ARHGEF17, ARHGEF19, ARHGEF26, ARHGEF39, ARID3C, ARID4B, ARL11, ARL16, ARL17A, ARL2, ARMC7, ARPC2, ARPC3, ARPC4, ARPC4-TTLL3, ARPC5, ARPIN, ARPIN-AP3S2, ARRB1, ART3, ARV1, AS3MT, ASAP2, ASAP3, ASB16, ASCC2, ASCL4, ASGR2, ASH1L, ASIC1, ASPSCR1, ATAD3A, ATAD5, ATAT1, ATE1, ATF1, ATF3, ATF6, ATF7, ATG2A, ATL3, ATMIN, ATN1, ATOH8, ATP1A4, ATP2A1, ATP2A3, ATP5F1E, ATP5MC1, ATP5ME, ATP5MJ, ATP5PB, ATP6V0D1, ATP6V1G2, ATPSCKMT, ATRIP, ATXN2L, ATXN7L3, AURKAIP1, AVIL, AXIN1, AZIN2, AZU1, B3GALT4, B3GNT4, B3GNT8, B4GALNT4, B4GALT7, B4GAT1, B9D2, BACC1, BAD, BAHD1, BAIAP2, BAIAP2L1, BAIAP2L2, BAIAP3, BATF3, BCAR1, BCKDHA, BCKDK, BCL10, BCL2, BCL6B, BFSP1, BGLAP, BHLHA15, BICDL2, BIK, BLK, BLOC1S1, BLVRA, BMP1, BMP6, BNIP3, BOLA2, BRD2, BRD3OS, BRI3, BRICD5, BRK1, BRMS1, BRWD1, BSG, BSN, BTBD18, BTN2A2, BTNL2, C11orf16, C11orf21, C11orf42, C11orf86, C11orf98, C16orf46, C16orf86, C16orf95, C17orf100, C18orf32, C19orf33, C19orf47, C19orf73, C19orf81, C19orf84, C1QA, C1QB, C1QC, C1QL3, C1orf105, C1orf50, C1orf52, C1orf53, C1orf74, C2, C20orf204, C2CD2L, C2orf15, C2orf72, C2orf81, C3AR1, C3orf18, C3orf22, C3orf62, C5orf24, C5orf46, C6orf136, C6orf52, C7orf25, C8G, C9orf50, C9orf78, CA5A, CABLES2, CACNA1G, CAGE1, CALHM1, CALHM5, CALML4, CALML5, CALY, CAMK1, CAMK2G, CAMKV, CAMSAP3, CAPN1, CAPN13, CAPN15, CAPNS1, CAPRIN2, CARD14, CARD9, CARHSP1, CARMIL2, CARS2, CASP2, CAST, CATSPER4, CATSPERG, CBFA2T3, CBLL1, CBLN3, CBR1, CBS, CBX1, CBX5, CBY1, CC2D2A, CCAR2, CCDC137, CCDC142, CCDC146, CCDC154, CCDC159, CCDC163, CCDC17, CCDC175, CCDC197, CCDC27, CCDC38, CCDC40, CCDC57, CCDC78, CCDC81, CCDC88B, CCDC9, CCDC9B, CCER2, CCKBR, CCL27, CCL3L3, CCM2, CCN4, CCNA2, CCND2, CCNDBP1, CCNL2, CCT3, CCT6A, CD14, CD151, CD1A, CD1E, CD207, CD209, CD27, CD37, CD3D, CD4, CD5, CD52, CD68, CD93, CDC25B, CDC37L1, CDC42, CDC42EP1, CDC42EP2, CDCA8, CDH23, CDHR5, CDK11A, CDK4, CDKL2, CDPF1, CDT1, CELA3A, CELSR1, CELSR2, CEND1, CENPB, CEP131, CEP250, CEP43, CEP57, CEP57L1, CEP63, CEP70, CEP76, CEP85, CEP89, CEPT1, CERK, CERS1, CERS2, CERS3, CETP, CFAP126, CFAP251, CFAP45, CFAP54, CFAP73, CFAP96, CFAP97D1, CFD, CGGBP1, CHCHD1, CHD7, CHFR, CHI3L1, CHLSN, CHMP4A, CHN2, CHRNA5, CHSY1, CHTOP, CHUK, CIAO3, CIART, CIC, CIDEB, CIDEC, CIMAP1B, CIMIP2B, CISH, CIZ1, CKAP2L, CKB, CKLF, CLCF1, CLDN15, CLDN3, CLDN4, CLDN7, CLDND2, CLEC12A, CLEC12B, CLEC17A, CLEC1B, CLEC3B, CLEC4E, CLEC7A, CLIC1, CLIC3, CLK1, CLN6, CLP1, CLTB, CLUL1, CMBL, CMC2, CMTM1, CMTM6, CNKSR1, CNN2, CNPPD1, CNPY2, CNPY3, CNR2, CNTRL, COA4, COA8, COG1, COG8, COL12A1, COL6A2, COL9A3, COLEC11, COPA, COPG1, COPS6, COPZ2, COQ5, CORIN, CORO1B, CORO2A, CORO7, COX6A1, COX7A1, COX8A, COXFA4L3, CPLANE2, CPLX4, CPNE1, CPNE7, CPSF1, CPSF3, CPT1A, CPT1B, CRACD, CRACR2B, CRB2, CREB1, CRELD1, CRIM1, CRIP1, CRIP2, CRIPT, CRISPLD2, CRKL, CRTC2, CRYBG2, CRYZ, CSF2RB, CSH1, CSNK1A1L, CSNK2B, CSRNP2, CST11, CST6, CST7, CST9, CSTF1, CTBP2, CTDNEP1, CTSK, CTSW, CTSZ, CTTN, CTU1, CTU2, CUZD1, CXCL16, CYB561D2, CYB5D2, CYB5R2, CYBA, CYBC1, CYBRD1, CYFIP1, CYGB, CYP17A1, CYP26C1, CYP2U1, CYP51A1, CYREN, CYTH2, CYTL1, DAXX, DAZAP2, DBI, DCAF4L1, DCHS1, DCST1, DCTN6, DCUN1D2, DDA1, DDB2, DDC, DDIT4, DDO, DDR1, DDTL, DDX25, DDX27, DDX28, DDX42, DDX5, DDX56, DEAF1, DECR2, DEFA6, DEGS1, DEGS2, DENND2B, DENND4B, DENND5A, DENND6B, DEPDC7, DEPP1, DERL3, DESI1, DFFB, DGKQ, DHDDS, DHODH, DHRS4, DHX38, DIDO1, DIP2C, DIPK1B, DIPK1C, DIRAS1, DIXDC1, DLG4, DLGAP2, DMAC2, DMRTA2, DNAAF1, DNAAF3, DNAAF8, DNAH10, DNAH2, DNAI7, DNAJA3, DNAJB13, DNAJB4, DNAJB6, DNAJC12, DNAJC4, DNAJC5, DNAJC8, DNALI1, DNASE1L2, DND1, DNHD1, DNMT3A, DNMT3B, DNTTIP1, DOC2B, DOCK6, DOK1, DOK7, DPEP3, DPF1, DPF3, DPM2, DPPA5, DRAM2, DRAXIN, DRC3, DSE, DUSP12, DUSP14, DVL2, DYDC1, DYNLL1, EAF2, EAPP, EARS2, EBF3, ECHDC2, ECHS1, EDARADD, EDRF1, EEF1A1, EEF1AKMT3, EEF1D, EEIG2, EFNA4, EFR3B, EGFL7, EGLN1, EGLN2, EHBP1L1, EHD2, EHMT1, EIF1AD, EIF2AK4, EIF2B1, EIF2B2, EIF2B3, EIF2S1, EIF3A, EIF3G, EIF3K, EIF4A1, EIF4A3, EIF4E3, EIF5, EIF5A, ELANE, ELMOD3, ELOC, ELP5, EME2, EMILIN1, ENDOV, ENO3, ENO4, ENTPD3, ENTPD6, ENTPD8, EPN3, EPPK1, EPS8L1, ERAP1, ERBB2, ERCC8, ESPNL, ESRRA, ETHE1, EVI2B, EXOSC1, EXOSC10, EXOSC7, EXT2, F11R, F3, FAAP100, FADS1, FADS2, FAHD1, FAM110D, FAM162A, FAM177A1, FAM187B, FAM216A, FAM221B, FAM228B, FAM47E, FAM53A, FAN1, FANCA, FANCD2, FANCG, FARP2, FASTK, FBLL1, FBXO17, FBXO31, FBXO32, FBXO4, FBXO45, FCER2, FCGR3B, FCHO1, FCN2, FCRL6, FCRLA, FDX2, FEM1C, FERMT3, FES, FGF18, FGFRL1, FHDC1, FHIP2B, FHL3, FHOD3, FIRRM, FIS1, FKBP10, FKBP2, FKBP4, FLACC1, FLCN, FLII, FLNC, FLOT1, FLVCR1, FLYWCH1, FMC1-LUC7L2, FN3K, FNDC10, FNDC11, FOSB, FOXD4, FOXD4L1, FOXK2, FOXN1, FPR1, FRAT2, FTCD, FTSJ3, FZD5, G3BP1, GAB2, GABBR1, GAK, GAL3ST2, GALNS, GALR2, GALR3, GAPDH, GAREM2, GARIN1B, GAS2L1, GASK1B, GATAD1, GATAD2A, GATM, GBP1, GBP3, GCAT, GDF7, GDF9, GDPD3, GDPGP1, GET3, GET4, GFER, GFM1, GFPT2, GGA1, GGA3, GGCX, GGT7, GHRL, GIGYF1, GIMAP1, GIMAP4, GINS1, GIPR, GJB7, GLB1L3, GLI4, GLIPR1, GLMP, GLOD4, GLT1D1, GLT8D1, GLYATL3, GLYR1, GMEB2, GMIP, GMPR2, GNAO1, GNB1L, GNGT2, GNL1, GNMT, GNPTAB, GNRH2, GOLGA3, GP1BA, GP6, GPATCH2L, GPN3, GPNMB, GPR135, GPR157, GPR25, GPR27, GPR62, GPR85, GPSM1, GPT, GPX2, GRAMD4, GRB2, GRID2IP, GRIN3B, GRINA, GRK5, GRK6, GSDMD, GSTM1, GSTM4, GSTM5, GSTO2, GSTT2, GTF2A2, GTF2H4, GTF2IRD2, GTF3A, GTPBP1, GTSE1, GUCA1A, GUCY1A2, GUSB, GZMB, GZMM, H1-3, H1-4, H2AC13, H2BC26, HADHB, HAGH, HAL, HAMP, HAPLN2, HAPLN4, HARS1, HAS1, HAS3, HAUS2, HAUS6, HDAC4, HDDC3, HDLBP, HELQ, HEMK2, HES4, HES5, HEXB, HEXD, HFE, HGS, HIGD2B, HILPDA, HINFP, HIP1R, HIPK4, HK3, HLA-B, HLA-DMA, HLA-DMB, HLA-DOB, HLA-DPA1, HLA-DPB1, HLA-DQA1, HLA-DQB1, HLA-DRA, HLA-DRB1, HLA-DRB5, HLA-F, HLA-G, HMBS, HMGCL, HMOX2, HMSD, HNRNPL, HORMAD1, HOXA2, HOXA6, HOXB1, HP, HPDL, HPR, HPS5, HR, HRAS, HRC, HRCT1, HRH1, HSBP1L1, HSD11B2, HSD17B14, HSPA1A, HSPA1B, HSPA5, HSPA6, HSPB6, HSPB9, HTATIP2, HTR1D, HTR2B, HTR3D, HTRA4, HYAL1, HYOU1, ICA1L, ICAM1, ICAM5, IDH2, IDUA, IFI27, IFI44L, IFITM1, IFITM3, IFITM5, IFNGR2, IFNK, IFT27, IFT43, IFT88, IGFALS, IGFBP6, IGFLR1, IGHMBP2, IGSF9, IK, IL10RB, IL11, IL11RA, IL16, IL17C, IL17RA, IL22, IL32, IL6R, ILDR1, ILDR2, ILF3, IMP3, INPP5E, INPP5K, INTS15, INTS3, IP6K2, IQCB1, IQCE, IQCK, IRF4, IRF5, IRF6, IRF7, IRGQ, ISCU, ISG15, ISYNA1, ITGAM, ITGB1, ITGB2, ITIH4, ITPKA, JAG2, JAM2, JAML, JARID2, JMJD6, KASH5, KAT8, KCNC3, KCNJ10, KCNJ12, KCNK7, KCNQ1, KCNQ4, KCP, KCTD11, KCTD6, KDF1, KDM1B, KDM2B, KHNYN, KIAA0319, KIAA0753, KLB, KLHDC4, KLHDC7B, KLHL17, KLHL21, KLHL7, KMT2B, KNDC1, KNL1, KRABD3, KRT10, KRT12, KRTCAP3, KYAT3, LAMA5, LAMB1, LANCL2, LAT2, LBHD1, LBP, LCA5L, LCN10, LCT, LDHA, LDHAL6A, LDHC, LEPROT, LEPROTL1, LGALS1, LGALS2, LGALS3BP, LGALS8, LILRA1, LILRA6, LILRB3, LIMK2, LIMS1, LIN37, LIPJ, LIPT1, LLGL2, LMNA, LMNTD2, LMTK1, LOXL4, LPAR2, LRFN4, LRIG1, LRP1, LRP10, LRP11, LRRC14B, LRRC20, LRRC27, LRRC37A3, LRRC4, LRRC46, LRRC47, LRRC56, LRRC8D, LRRC8E, LRRC9, LRRN4CL, LRSAM1, LSM1, LSM14B, LSM5, LSMEM1, LSP1, LSS, LST1, LTA, LTAP1, LTB4R, LTB4R2, LTBP4, LXN, LY6D, LY6G5B, LY96, LYNX1, LYPD2, LYPD3, LYPD5, LYPLA2, LYRM4, LYSMD1, LYSMD2, LYZ, LYZL2, LZIC, MADD, MAEA, MAF1, MAFF, MAFK, MAN1B1, MAN1C1, MAP1LC3B, MAP3K13, MAP4K1, MAPKBP1, MBOAT4, MCAT, MCC, MCMDC2, MCRIP2, MDC1, MDH2, MED1, MED16, MED22, MED28, MEGF6, MEGF8, MEIOSIN, MESD, MEST, METTL1, METTL21A, METTL22, METTL24, METTL26, MGAT2, MGP, MICALL2, MIER3, MISFA, MIX23, MKNK1, MKRN2OS, MLH3, MLLT11, MMACHC, MMP14, MMP17, MND1, MOB1A, MOB3C, MOCOS, MOG, MOGAT3, MORN1, MORN5, MOS, MOV10L1, MPG, MPST, MPV17L2, MPZL3, MROH6, MRPL16, MRPL18, MRPL28, MRPL32, MRPL51, MRPS5, MRPS7, MS4A7, MSH3, MSH5, MT1A, MT1E, MT1M, MTA1, MTARC2, MTFR1L, MTHFR, MTRFR, MTRR, MUCL3, MVD, MVP, MXD3, MYBPH, MYH11, MYLK, MYO15A, MYO1D, MYOG, MYOZ3, MZB1, N4BP2L1, NAA60, NAB2, NABP2, NACAD, NAGA, NAIP, NANOGNB, NANS, NAP1L4, NAPRT, NAPSA, NAXD, NAXE, NBN, NCAPD2, NCAPG2, NCAPH2, NCBP1, NCF2, NCLN, NCR1, NCR3, NDRG4, NDUFA12, NDUFA3, NDUFB10, NDUFB2, NDUFS2, NDUFS5, NDUFS6, NDUFS8, NECAB2, NECAB3, NEIL2, NEMP2, NEU1, NEURL2, NEURL4, NEUROD2, NFATC4, NHERF2, NHLRC4, NIBAN3, NICN1, NIF3L1, NINL, NISCH, NKPD1, NKX1-1, NKX2-4, NLRP1, NME2, NMI, NOD2, NODAL, NOM1, NOPCHAP1, NOTO, NPBWR2, NPC2, NPEPPS, NPFFR1, NPHP1, NPLOC4, NPPA, NR1H2, NR1H3, NR1I2, NRBP1, NRCAM, NRDE2, NRGN, NT5DC2, NUCB1, NUDT1, NUDT13, NUP88, NUPR1, NUTM1, OGFOD2, OMA1, OPRL1, OR13A1, OR2B11, OSBPL3, OSTN, OVOL3, P2RX4, P2RX7, P4HA2, PABPC1L, PABPN1L, PAICS, PANX2, PAOX, PAPLN, PAQR6, PARK7, PARP10, PARVB, PARVG, PBRM1, PCBD2, PCCA, PCDHGA1, PCED1A, PCID2, PCMT1, PCNX3, PCP2, PCYOX1, PCYT1A, PDCD11, PDE4A, PDE6G, PDGFRB, PDHX, PDS5B, PDXK, PEAK1, PES1, PEX19, PFKP, PGA3, PGAM1, PGGHG, PGGT1B, PGLYRP4, PHAX, PHETA2, PHF11, PHF19, PHKG1, PHLDA2, PIGF, PIGP, PIGQ, PIGV, PIP4P1, PKD1L3, PKDREJ, PKP3, PLA1A, PLA2G15, PLAAT5, PLAC9, PLAT, PLBD2, PLD6, PLEKHA4, PLEKHS1, PLK2, PLOD3, PLPP1, PLVAP, PLXNB2, PML, PMM2, PMPCA, PNLDC1, PNMA8A, PNMA8B, PNMT, PODNL1, POFUT2, POLA2, POLDIP3, POLE, POLR1A, POLR1H, POLR2B, POLR2J3, POLR2L, POLR3F, POU4F1, POU6F1, PPAN, PPAT, PPEF2, PPIF, PPIL6, PPM1M, PPP1R11, PPP1R14A, PPP1R16B, PPP1R8, PPP2R2D, PPP3R1, PPP4R3B, PPT1, PPWD1, PRADC1, PRAP1, PRDM13, PRELID1, PRG2, PRIMPOL, PRKCZ, PROSER2, PROZ, PRPF3, PRPF38B, PRR18, PRR19, PRR22, PRR29, PRRC2A, PRRC2B, PRRT3, PRSS21, PRSS22, PRSS33, PRSS53, PRTN3, PRXL2A, PRXL2B, PSMB8, PSMB9, PSMC1, PSMD5, PSMG1, PSMG2, PSPC1, PSTK, PSTPIP2, PTDSS2, PTGER1, PTGFRN, PTGR3, PTK6, PTPN6, PTPRCAP, PTPRG, PXT1, PYCR3, PYGM, QRICH2, RAB11FIP3, RAB24, RAB25, RAB29, RAB40C, RAB8B, RAC1, RAC3, RACK1, RALB, RALGDS, RAN, RASA4B, RBBP4, RBBP5, RBM34, RCBTB1, RDX, REEP2, REL, RELT, REM2, RET, RETREG1, RETREG2, RFC2, RFT1, RGL1, RHBDF1, RHBDL1, RHEB, RHOQ, RHPN1, RIMBP3B, RIPK3, RLF, RMDN1, RND2, RNF135, RNF168, RNF169, RNF214, RNF222, RNF34, ROPN1B, ROPN1L, RPL27A, RPL35A, RPL7, RPL7A, RPP21, RPS12, RPS18, RPS2, RPS27A, RPS28, RPS6KB2, RPUSD2, RRBP1, RRP1, RRP12, RRS1, RSPH9, RTEL1, RTN4RL2, RUFY1, RUSC1, RWDD2B, RYR1, S100A14, S100A5, S100B, S100P, SACK1C, SACK1G, SATB2, SBNO2, SCN1B, SCN4A, SCP2, SCUBE3, SEC14L1, SEC31B, SEL1L2, SEMA4B, SEMA5B, SENP3, SEPTIN10, SEPTIN12, SERHL2, SERINC3, SERPINB2, SERPINF1, SERPINF2, SERTAD1, SESN2, SETMAR, SF3A3, SFTA2, SFTPB, SGF29, SGTA, SH2B1, SH2D6, SHANK1, SIAE, SIDT2, SIGLEC11, SIGLEC16, SIGLEC5, SIGMAR1, SIRAL1, SIRPB2, SKA2, SKI, SKOR1, SLBP, SLC12A1, SLC12A5, SLC12A6, SLC15A3, SLC15A4, SLC16A4, SLC17A2, SLC18B1, SLC20A1, SLC20A2, SLC22A23, SLC24A1, SLC25A10, SLC25A2, SLC25A4, SLC25A44, SLC25A47, SLC26A1, SLC26A8, SLC2A14, SLC2A4RG, SLC2A7, SLC2A9, SLC35E4, SLC37A2, SLC38A10, SLC38A8, SLC39A4, SLC43A1, SLC45A3, SLC45A4, SLC47A2, SLC5A11, SLC5A6, SLC6A13, SLC6A20, SLC75A1, SLC7A7, SLCO4A1, SLFN12, SLMAP, SMARCE1, SMCR8, SMDT1, SMG5, SMIM29, SMN1, SMO, SMTNL1, SMYD4, SMYD5, SNAI3, SNAP29, SNAPC4, SNF8, SNN, SNRNP25, SNRPC, SNRPN, SNX1, SNX30, SOCS5, SORBS1, SOWAHC, SP110, SPACDR, SPAG4, SPAG8, SPATA1, SPATA18, SPATA21, SPATA25, SPATA6L, SPATC1, SPATC1L, SPDYC, SPG7, SPMIP8, SPRTN, SPTB, SPTBN5, SPX, SRRT, SSBP4, SSC4D, SSTR2, SSU72, STARD5, STAT3, STIL, STIM1, STK16, STKLD1, STPG1, STRA8, STRADA, STT3A, SUFU, SUGP1, SULT1A1, SULT1A2, SUN1, SUPT5H, SURF2, SURF6, SVIL, SYCE1L, SYNGAP1, SYT8, SYTL3, TAB1, TACC3, TACSTD2, TADA3, TAP1, TAP2, TAPBP, TAPBPL, TARM1, TARP, TARS3, TATDN3, TBC1D14, TBC1D24, TBCB, TBX15, TCF7, TCF7L1, TCP11L1, TCTN3, TDRD9, TDRP, TECPR1, TECR, TEDC2, TEPSIN, TET3, TEX14, TEX55, TF, TGDS, TGOLN2, THEMIS2, THOP1, THYN1, TIAL1, TIMM23, TIRAP, TK1, TK2, TLCD3A, TLR10, TLR2, TM4SF19, TMC6, TMC8, TMCC2, TMEM119, TMEM121B, TMEM145, TMEM150B, TMEM163, TMEM165, TMEM169, TMEM171, TMEM175, TMEM176A, TMEM176B, TMEM214, TMEM240, TMEM267, TMEM41B, TMEM63B, TMEM79, TMF1, TMIGD1, TMOD4, TNFRSF17, TNFRSF18, TNFRSF9, TNFSF12, TNN, TNNI3, TNPO3, TNXB, TOB2, TONSL, TOP1MT, TP53I13, TP73, TPI1, TPTEP2-CSNK1E, TRABD, TRAPPC2B, TREML2, TREML4, TREX1, TRIB3, TRIM14, TRIM29, TRIM39, TRIM39-RPP21, TRIOBP, TRMT112, TRMT61A, TSACC, TSEN34, TSKU, TSPAN10, TSPAN14, TSPAN16, TSPAN4, TTC13, TTC19, TTC3, TTC34, TTLL12, TUBAL3, TUBGCP2, TULP2, TXNL4B, TXNRD2, TYMP, TYW3, UBAP1L, UBAP2L, UBE2C, UBE2Z, UBE3C, UBR4, UBXN11, UCK1, UMODL1, UNC119B, UNC45A, UNC93B1, UNG, UNKL, UPK1A, UQCC4, URGCP, UROC1, USF1, USP1, USP20, USP35, UTP11, UTS2B, UVSSA, VAMP1, VAMP5, VAT1L, VHL, VHLL, VSIG10, VSNL1, VSTM1, VTI1A, VWA5B2, VXN, WDR24, WDR27, WDR45B, WDR6, WDR86, WDR88, WDR90, WDR97, WFDC3, WFIKKN1, WHRN, WRAP73, XRCC6, YBEY, YWHAG, ZAN, ZBED11, ZBTB11, ZBTB22, ZBTB49, ZC3H12A, ZCCHC14, ZCRB1, ZDHHC22, ZDHHC3, ZDHHC7, ZFP3, ZFTRAF1, ZG16B, ZMYND10, ZNF154, ZNF165, ZNF17, ZNF177, ZNF197, ZNF20, ZNF205, ZNF239, ZNF251, ZNF263, ZNF274, ZNF333, ZNF34, ZNF341, ZNF346, ZNF395, ZNF416, ZNF417, ZNF418, ZNF473, ZNF487, ZNF490, ZNF501, ZNF502, ZNF517, ZNF548, ZNF559-ZNF177, ZNF560, ZNF575, ZNF580, ZNF597, ZNF607, ZNF611, ZNF664, ZNF691, ZNF714, ZNF75A, ZNF776, ZNF816-ZNF321P, ZNF83, ZNF830, ZNHIT3, ZP3, ZSCAN12, ZSCAN18, ZYG11A, ZYG11B, ZZEF1
